Source: Rummagene, which extracts columns of genes from supplementary tables. Genes are given as human symbols even where the study used another organism, and not in the table's order.

Genes (6): ARHGAP45, CHD7, GUSB, LBR, LMNB1, TOR1AIP1
Column: 42003_2022_Article_3462.nxml--Candidate_gene; 42003_2022_Article_3462.nxml--Unnamed_1
Caption: associations after adjusting for multiple testing (p value <0.05/130 = 3.8 × 10-4) (Table **2**)  Associations of the band neutrophil fraction-associated sequence variants and other relevant hematological quantitative phenotypes in the studyCandidate geneS100A9 or S100A12TOR1AIP1LBR–LMNB1GUSBCHD7HMHA1

Genes (6): ARHGAP45, GUSB, LBR, LMNB1, S100A9, TOR1AIP1
Column: 42003_2022_3462_MOESM3_ESM.xlsx-Supplementary_Data_1-Unnamed_1
Caption: We tested the **1**  Supplementary Data 1 and 2

Genes (13): ASL, AZU1, CPEB4, CRCP, DNAH14, GUSB, LBR, LMNB1, S100A12, S100A9, TOR1AIP1, TPST1, VKORC1L1
Column: 42003_2022_3462_MOESM3_ESM.xlsx-Supplementary_Data_1-Unnamed_7
Caption: We tested the **1**  Supplementary Data 1 and 2

Paper: PMC9160026
